Gene lists read by software from the paper's tables and supplementary files (Rummagene). Names were converted to human gene symbols, whatever the organism studied; row order is not kept.

Genes (10): CDCA8, BCL9, TRIM71, HMG20B, EGF, TP53BP1, H2BC1, TNF, H4C4, H2BC3
Column: medi-101-e29069.nxml--Genes
Caption: The network online database GEO2R was utilized to analyze the GSE**4**  Genes of interestHIST1H2BATRIM71HIST1H4DTP53BP1HMG20BBCL9HIST1H2BBTNFCDCA8EGF

Paper: PMC10684194
